Paper: PMC9403584
Source: Rummagene, which extracts columns of genes from supplementary tables. Genes are given as human symbols even where the study used another organism, and not in the table's order.

Column: qims-12-09-4512.nxml--Metrics
Caption: ****  CI and P value analysis in the comparison experiment on dataset BMTTPRFPRJIDSCAERHEMAE
Genes (6): MCAT DSC3 TPR SLC6A1 TNC FPR1
